Paper: PMC9857068
Source: Rummagene, which extracts columns of genes from supplementary tables. Genes are given as human symbols even where the study used another organism, and not in the table's order.

Column: cimb-45-00024.nxml--Gene
Caption: After the RNA was reverse-transcribed into cDNA, qRT-PCR was performed using the specific primers (**Table 1**)  List of primersCOL1A1FibronectinTGF-β1NOX4TNF-αIL-6IL-1βCXCL5MCP-1GAPDH
Genes (6): CXCL5 NOX4 IL6 GAPDH CCL2 COL1A1
